Paper: PMC12754334
Gene lists read by software from the paper's tables and supplementary files (Rummagene). Names were converted to human gene symbols, whatever the organism studied; row order is not kept.

Column: wjgp-16-4-111550.nxml-Table_1-Species_of_chemokines
Genes (14): CCL2, CCL5, CCR1, CCR2, CCR5, CCR8, CX3CR1, CXCL10, CXCL12, CXCL9, CXCR3, CXCR4, HMGB1, PF4
